Gene lists read by software from the paper's tables and supplementary files (Rummagene). Names were converted to human gene symbols, whatever the organism studied; row order is not kept.

Genes (31): SLC29A3, JAG1, ACTA1, SOX10, COQ4, NUDT15, SPG11, PTPN11, RAF1, RBM20, SERPING1, CHD7, ATP7B, KMT2A, BRAF, PKHD1, COL1A1, TSC2, SCN2A, WNK4, GNAO1, KCNQ2, G6PC1, ARID1B, KLHL40, ACTB, IL7R, TAB2, NF1, SCO2, CTNNB1
Column: main.nxml--Gene_Mode_of_inheritance

Genes (8): WNK4, JAG1, SERPING1, ACTA1, NUDT15, KLHL40, G6PC1, BRAF
Column: main.nxml--Gene_Diagnosis

Paper: PMC8315561
